Source: Rummagene, which extracts columns of genes from supplementary tables. Genes are given as human symbols even where the study used another organism, and not in the table's order.

Genes (7): CD8A, KLRC1, ITGB1, CD27, KLRB1, NCAM1, CD4
Column: Table_1.docx-1-Specificity
Caption: After that, all surface markers included in the lineage and integrin/chemokine receptor panels ( **Supplementary Table 1**)  various antibody panels used for the study. Exhaustive list of monoclonal antibodies with insights into specificity, fluorochrome tagged, ab clone, vendor/source together with volumes/test used  Click here for additional data file

Paper: PMC8548621
